Gene lists read by software from the paper's tables and supplementary files (Rummagene). Names were converted to human gene symbols, whatever the organism studied; row order is not kept.

Genes (31): ACVR1, APC, ATF7IP, BAP1, BRCA2, CCNE1, CDKN2A, CNOT9, CTNNB1, DNMT3A, ERBB3, FANCI, FLCN, GATA2, HNF1A, JAK2, KNSTRN, MDM2, MSH2, NCOR1, NRAS, PIM1, PTCH1, RAD51, RFC1, SIN3A, SOS1, STAT3, TGIF1, TSC1, WT1
Column: Table_1.xlsx-table_1-Unnamed_1
Caption: specimen in January 2019 reported a single reportable mutation: TP53 ( Table 1 and **Supplemental Table 1**)  Click here for additional data file

Genes (32): ACVR1B, APEX1, ATM, BCL2, BRD7, CD274, CD44, CEBPA, CTNND1, DPYD, ERBB4, FANCL, FLT1, GATA3, HRAS, JAK3, KRAS, MDM4, MSH3, NF1, NSD1, PMS2, PTEN, RAD51B, RHEB, RRAS2, SLX4, SOX17, STK11, THRAP3, TSC2, XPO1
Column: Table_1.xlsx-table_1-Unnamed_2
Caption: specimen in January 2019 reported a single reportable mutation: TP53 ( Table 1 and **Supplemental Table 1**)  Click here for additional data file

Genes (32): ACVR2A, APLNR, ATP11B, BCL2L1, BTG2, CD70, CHD3, CUL1, EEF2, ERCC2, FAS, FLT3, GATA6, IDH1, KDM6A, LYN, MECOM, MSH6, NF2, NTRK1, PDCD1LG2, POLD1, PTMA, RAD51C, RHOA, RUNX1, SMAD2, SOX2, TAF1, TLR4, TSHR, ZFHX3
Column: Table_1.xlsx-table_1-Unnamed_3
Caption: specimen in January 2019 reported a single reportable mutation: TP53 ( Table 1 and **Supplemental Table 1**)  Click here for additional data file

Genes (30): AJUBA, APOB, ATR, BCL2L11, BTK, CD79B, CHD4, CUL3, EGFR, ESR1, FAT1, FLT4, IDH2, KDR, MAGOH, MED12, MTOR, NFE2L2, NTRK2, PDGFRA, POLE, PTPDC1, RAD51D, RHOB, RUNX1T1, SMAD4, SOX9, TBL1XR1, TMSB4X, TXNIP
Column: Table_1.xlsx-table_1-Unnamed_4
Caption: specimen in January 2019 reported a single reportable mutation: TP53 ( Table 1 and **Supplemental Table 1**)  Click here for additional data file

Genes (29): AKT1, AR, ATRX, BCL9, CARD11, CDH1, CHD8, CYP2C19, ELF3, EZH2, FBXW7, FOXA1, IGF1R, KEAP1, MAP2K1, MEN1, MUC6, NKX2-1, NTRK3, PDGFRB, PTPN11, RAF1, RICTOR, RXRA, SMARCA1, SPOP, TBX3, TNFAIP3, U2AF1
Column: Table_1.xlsx-table_1-Unnamed_5
Caption: specimen in January 2019 reported a single reportable mutation: TP53 ( Table 1 and **Supplemental Table 1**)  Click here for additional data file

Genes (31): AKT2, ARAF, ATXN3, BCOR, CASP8, CDK12, CHEK2, CYP2D6, ELOC, EP300, FANCA, FGF3, FOXA2, GNAS, IL6, KIT, MAP2K2, MET, MYC, NKX2-8, NUP133, PIK3CA, PPP6C, PTPRC, RARA, RNF43, SCAF4, SMARCA4, SPTA1, TOP1, UGT1A1
Column: Table_1.xlsx-table_1-Unnamed_6
Caption: specimen in January 2019 reported a single reportable mutation: TP53 ( Table 1 and **Supplemental Table 1**)  Click here for additional data file

Genes (29): AKT3, ARHGAP35, AURKA, BIRC2, CBL, CDK2, COL5A1, DACH1, EPHA2, FANCC, FGFR1, FOXL2, H3-3A, KMT2A, MAP2K4, MGA, MYCL, NOTCH1, NUP93, PIK3CB, PTPRD, RASA1, ROS1, SETBP1, SMARCB1, SPTAN1, TCF12, TOP2A, UNCX
Column: Table_1.xlsx-table_1-Unnamed_7
Caption: specimen in January 2019 reported a single reportable mutation: TP53 ( Table 1 and **Supplemental Table 1**)  Click here for additional data file

Genes (31): ALB, ARID1A, AXIN1, BIRC3, CCND1, CDK4, CREBBP, DCUN1D1, EPHA3, FANCD2, FGFR2, FOXQ1, H3-5, IL7R, KMT2B, MAP3K1, MLH1, MYCN, NOTCH2, PALB2, PIK3CG, PRKCI, RAC1, RB1, RPS6KA3, SETD2, SMC1A, SRC, TCF7L2, TP53, USP9X
Column: Table_1.xlsx-table_1-Unnamed_8
Caption: specimen in January 2019 reported a single reportable mutation: TP53 ( Table 1 and **Supplemental Table 1**)  Click here for additional data file

Genes (30): ALK, ARID2, AXIN2, BRAF, CCND2, CDK6, CSF1R, DDR2, EPHA5, FANCE, FGFR3, HGF, INSR, KMT2C, MAP3K4, MPL, MYD88, NOTCH3, PAX5, PIK3R1, PRKDC, RAD21, RBM10, RPS6KB1, SF1, SMC3, SRSF2, TET2, TPMT, VHL
Column: Table_1.xlsx-table_1-Unnamed_9
Caption: specimen in January 2019 reported a single reportable mutation: TP53 ( Table 1 and **Supplemental Table 1**)  Click here for additional data file

Paper: PMC9479335
